Source: Rummagene, which extracts columns of genes from supplementary tables. Genes are given as human symbols even where the study used another organism, and not in the table's order.

Genes (7): F11, GPANK1, C7, F10, F5, CENPX, CYRIB
Column: ppat.1010662.s001.xlsx-Sheet1-Protein_Name
Caption: (membrane formation), DNA repair and genome formation, to virus spread and host range factors (**S1 Table**)  N-myristoylated proteins present in VACV proteome.Validated N-myristoylated proteins A16, G2 and L1 shown in red, and potentially N-myristoylated proteins shown in black.(XLSX)  Click here for additional data file

Paper: PMC9584500
